Gene lists read by software from the paper's tables and supplementary files (Rummagene). Names were converted to human gene symbols, whatever the organism studied; row order is not kept.

Genes (36): AHI1, ALG8, ALG9, B9D1, BBS1, BBS2, CC2D2A, CEP290, DCDC2, DNAJB11, DYNC2I1, DYNC2I2, GANAB, INPP5E, IQCB1, KIF7, LRP5, MKS1, NPHP1, NPHP3, NPHP4, OFD1, PKD1, PKD1L1, PKD2, PKHD1, PRKCSH, RPGRIP1L, SEC63, TCTN2, TMEM107, TMEM231, TMEM67, TULP3, WDR19, WDR35
Column: v1.xml-Table_2-Gene

Paper: PMC13652867
